Paper: PMC7934233 (part 5 of 5)
Gene lists read by software from the paper's tables and supplementary files (Rummagene). Names were converted to human gene symbols, whatever the organism studied; row order is not kept.

Column: 13059_2021_2293_MOESM5_ESM.xlsx-iPSC_FTLlo_SNHG8hi-genes
Caption: identify cell type-specific eQTLs in an unbiased manner, we generated scRNA-seq expression profiles of 83,98**5**  Additional file 5: Table S4. Differentially expressed genes in specific iPSC types
Genes (1282): CAMLG, SLC38A2, MAP2K1, TIMM8B, FHL2, TSPAN13, MRPL11, SERP1, ZC3H15, PPDPF, KTN1, MRPL42, H2AX, ARF1, HSPA8, ALPL, PGP, TBCA, ZNF326, SNRPD2, MYC, C1orf35, HSP90AB1, NOP58, AGPAT1, ATP5PF, TUFM, BAD, MPHOSPH8, PAFAH1B3, CACYBP, GDI2, NPC2, CHORDC1, BLOC1S1, MFAP1, XBP1, UPP1, AP3S1, FKBP8, CCNI, SRRM1, LAGE3, CNPY2, HARS1, ATXN10, CCNG1, PRMT1, ANP32E, G3BP1, PYCARD, SNAP23, SELENOW, EIF3L, H2AJ, MCM3, HNRNPH1, ZFP36L2, JARID2, COX7B, TAF6, NR6A1, DHX36, PSPH, UNC119, NDUFAB1, DPM1, PLK1, MYL6B, EXOSC3, PRPF40A, SCG3, AIRIM, PFDN2, PLIN2, TXLNG, COX5A, EAPP, MAEA, ITM2B, UNC50, RRM2, RDH11, UBC, SREK1, CALD1, ATP5F1A, COX5B, FKBP4, FAM162A, ATP5MC2, ACADM, PDCL3, HRAS, RALA, ISOC2, FADD, SNW1, CTSC, ARL5A, TUBB4B, CHGA, PWP1, PAFAH1B1, EXOSC9, MDK, GTPBP4, MRPL27, MIF, TMEM59, CBR1, ARID4B, GFUS, ACSL3, GNL2, POLD2, TUBA1A, TPM4, MIS18A, NQO2, CENPW, RBM25, NSL1, IER2, TRAPPC6A, TMEM147, MAD2L1, DNTTIP1, SMARCA5, MRPS30, ANAPC16, SYPL1, C19orf25, NTAN1, APOC1, RSF1, WDR12, TPT1, USO1, TMSB4X, EEF1E1, AKT1S1, CSE1L, TMEM219, CIAPIN1, CPSF3, WFDC2, HMGA1, PRDX1, CARHSP1, MZT2B, RAN, HAT1, SMC2, TAX1BP1, AP3D1, C12orf75, ANAPC11, ELOF1, TNPO1, RAB13, HIF1A, CDC6, SNRPG, VPS26A, NUDC, MANF, FERMT2, TMA7, ACTR3, FUNDC2, SELENOM, NME4, SSNA1, CMC1, SMARCE1, NAA15, CCDC90B, LAPTM4B, FBXO2, PUF60, NHP2, PTMS, PDIA3, HLA-B, ATP5F1E, PSMD2, APLP2, NDUFB2, WDR77, TXNDC12, TPST2, NT5DC1, EEF1D, MYBL2, CDK4, SAT1, NDUFS3, LSM10, UTP11, PPIG, EID1, CTPS1, PPCS, FHL1, YBX3, EIF3J, BAG1, BEX1, BID, GNG5, PHGDH, CAP1, UQCC3, PCCB, SDCBP, SCAF11, MORF4L2, PCLAF, COX8A, ALKBH7, SAE1, CSNK1A1, MRPL20, SAAL1, VCP, NOL11, ATF4, GAPDH, INTS13, EMD, SRSF5, PRPS1, UMPS, CHMP2B, TBC1D7, FDPS, CIAO2A, EIF2S1, PARK7, CCT3, MLST8, PSENEN, TTC1, TMEM258, PMPCA, NEDD8, TRMT112, MRPS9, RHEB, STMN1, MCUR1, RFC2, TUBG1, HERPUD1, SUPT16H, DNAAF2, IFRD1, HNRNPA1, ID1, IGF2BP3, SUPT4H1, CHCHD2, COXFA4, BCLAF1, FUCA2, EIF3I, LBR, POLR2F, NCBP2, PDIA4, NUCLEOLIN, SET, CALR, BRK1, RUVBL1, SMC3, GPX3, AHCY, PODXL2, IWS1, CEBPZ, TSR3, TOM1L1, UQCRB, ATP5MG, ARL2, PDHB, FIBP, DTYMK, NUCKS1, PCBP2, MSH2, ARL6IP1, TMEM165, CDC5L, HSPB1, SMS, EBP, TUBB2B, UBE2I, FAU, NDUFB7, RABAC1, PIN1, FGFBP3, C1orf122, OAZ2, RNPS1, SQLE, MYL6, DPH3, RBM42, TARDBP, STARD3NL, PRPSAP2, FBXO22, HSPA4, SF3B1, RBPMS2, CA14, KARS1, ARF4, RHOC, IGF2BP2, HDAC2, VIM, PRPF31, PPP1CA, HNRNPR, PLA2G12A, PABPC1, DDA1, SLC25A1, ATP6V0B, PSMB2, MRPL24, PHF5A, COX7A2L, TRIAP1, KIF20B, GRN, BAX, LSM4, NSMCE4A, PSMC6, TPM3, DBN1, VPS28, HYAL2, HNRNPU, MAPKAP1, CXADR, VAT1, ANP32A, HSP90B1, PCMT1, RTL8A, RPN2, SLC25A3, SLC25A39, EIF4B, PRPF38B, L1TD1, RAD21, ADSL, RABL6, RNASEH2C, HEXB, TKT, ACAT2, VCL, KPNB1, OST4, GLO1, PPT1, PTTG1, MTA3, TIMM8A, PRR13, BLVRA, PARP1, DNPEP, SNRPD3, HNRNPD, MZT2A, RNF34, SRPK2, SERBP1, DNTTIP2, BEX3, DEGS1, HLA-A, HEBP2, HTATSF1, CDC20, RRM1, EIF3H, HSPE1, DNAJA2, MRPL34, MYL9, GPN3, ERG28, RNF2, GAR1, SFPQ, SNRPB2, EIF3K, OCIAD1, NGDN, SUMO1, EXOSC8, NRBF2, SRM, HDAC1, RALBP1, GLRX5, COX20, PDHA1, CCDC85B, H4C3, RCN1, DDX1, LY6E, BZW2, TMEM177, C1orf21, SHISA5, PSMA3, NDUFA11, PSMD7, ELAVL1, ANP32B, FBLN1, PPP1R7, ZNF581, YWHAB, PKM, ACTB, SIRAL1, BUD23, GGH, APEX1, SELENOH, EPCAM, ISCU, GCHFR, AK2, UBE2E3, MSH6, BLOC1S2, NACA, HNRNPC, UTP18, LITAF, SLTM, NDUFC2, LTV1, DESI1, GNB1, CANX, ACTN1, SMDT1, RPF1, NUP42, HSBP1, PPP2R2A, PRKAR1A, RRP1, GNAI3, EIF4G2, NDUFC1, PTN, TMSB10, S100A16, SSU72, DYNC1LI1, BZW1, BTF3, PDXK, PSMC4, SSBP1, UBE2A, RDH14, CLSPN, SLC75A1, EIF4A3, MPST, PBDC1, ATP2B1, ZNF24, DSTN, COPS4, TGIF1, PPP4R2, FKBP2, MLF2, SUMO2, TACC3, NOP10, MRPL14, SAFB, MCM6, MTAP, TBCB, TAF1D, EPRS1, KPNA2, UBE2S, TRAF4, RABGGTB, HMGB3, CRABP2, PSMD4, FH, MOB4, SPCS2, IK, CFAP298, CCNB2, ZFP36L1, SNRPA1, UBA52, PHAX, DDRGK1, TXN, MT2A, PIF1, TMEM50A, RAB4A, TFG, DEF8, SNX3, RTCB, BCL2L12, FTL, HNRNPF, HDLBP, COX4I1, HNRNPA2B1, NOSIP, TPM1, FTH1, GSPT1, LYAR, SON, PRKDC, TPGS2, TOMM22, CCT4, EMC7, SPATC1L, DHCR24, ZFP42, TRMT10C, HAGHL, ENO1, GRSF1, POLR2G, ZNF511, ANAPC15, DLGAP5, GYPC, NSFL1C, RCN2, STIP1, CYB5B, CFL1, MEA1, DMKN, LMAN1, MRPS12, OAT, SDHC, MRPL23, TCERG1, SLC39A1, KRT19, ANKRD39, SLC25A26, RAB34, ASNS, NFE2L3, YIF1A, MRPL41, HM13, TIMM23, ACAT1, GMPS, ARPC5, COA3, HSD17B4, TCEA1, SUMO3, FARSA, SF3B2, FAM50A, SCO1, BUD31, UQCRH, LSM5, CNN2, CCT6A, NDUFA1, DDX24, DNAJC8, CAPZB, TSR1, PDLIM7, KNSTRN, MACROH2A1, DCXR, MRPS33, PRDX4, CHLSN, SUB1, ABRACL, NT5C3B, TIMM17A, LGMN, POLE4, MCRIP2, ACTL6A, ZFR, SNRPC, HSP90AA1, PUM3, MRTO4, COPS3, DKC1, SEC63, XRN2, MITD1, DGCR6L, CUTA, PLEKHJ1, USP48, MESD, CD320, MCUB, EIF4EBP1, SMC6, POLR1F, EGLN2, RCC1, NDUFB11, PCBD1, AIF1L, RBM8A, BOLA3, TPR, MRPL16, IGBP1, SLC29A1, PSMA5, SLC16A1, ATIC, LARS1, NAE1, PAK1IP1, RAB1A, TUBA1B, LEPROTL1, METAP2, COPS9, MRPS34, EIF4E2, PRDX5, RPF2, RNF26, MLLT11, PSMB5, SRSF11, GABRB3, PPP1CC, NIFK, ATRAID, GID8, TAGLN, PYCR2, USP1, AIMP1, U2AF1, RPP25L, SAP18, EI24, TMX1, STRAP, ATP5PO, TRAPPC4, CAPZA2, GORASP2, LSM7, MYH10, DGUOK, WDR83OS, TSG101, POR, APEH, SEMA6A, MTCH1, GCC2, FXN, HNRNPH3, CSNK2A1, GRTP1, LUZP1, NINJ1, THOC2, COX7C, ACTG1, ADISSP, MRPS16, GHITM, SNF8, DDX27, SUCLG2, CLIC4, PSMD3, KXD1, CYB5A, STK25, HNRNPA3, LARP1, SDF2, ARL6IP4, BCAP31, MTF2, BAZ1A, SF3A3, RSL1D1, CCDC51, MARCKS, CSTF3, UTP4, H2AZ2, VTI1B, DARS1, DHX9, DDX21, FIS1, PLAAT3, TMEM208, EMC3, PSMD11, AHSA1, YIPF6, TLE5, ALDH7A1, SNRPD1, VMP1, TMEM134, NUDT9, TRAPPC2L, GRAMD1A, RPA2, SCG5, MTHFD1, MGST1, CLIC1, GUK1, MEST, CRIPTO, ATP5MC1, VPS72, PSMD14, ORC4, NICOL1, DAP3, BUB3, OCIAD2, RBM3, NUDT1, BABAM1, SMIM15, MRPL51, UBE3A, TCP1, EIF4E, EEF1A1, MAL2, CTSV, KHDRBS1, PSMD6, PFDN5, ARGLU1, FDX1, PDAP1, PHF14, GSTP1, MPHOSPH10, NDUFA12, H3-3B, UROD, DHCR7, SCD, POMP, METTL26, PRKCI, NOP53, TMEM98, RTN4, TMED2, DPH2, NT5DC2, SERPINH1, ATP1B3, KNOP1, UBA2, TSFM, FXYD6, SAC3D1, DDOST, CHCHD10, HSPA9, PSMC5, CCNA2, TMBIM6, NDUFA2, MRPS6, HMGN3, SIVA1, KDELR2, EIF2S2, BOD1, SMC4, COTL1, FGFR1, HDDC2, PSMB6, DCAF13, NDUFB3, SEC61B, NME3, NAA10, AATF, RAB5A, MATR3, PSMA4, PDLIM2, SC5D, CCT7, ZWINT, DDT, SUCLA2, SUGT1, RFC4, COX6B1, AP2S1, UBL5, PTRHD1, KRAS, UGP2, SLC25A5, AMD1, EXOSC7, ISOC1, DNAJC2, CUTC, LSM3, MAF1, C12orf57, HSPA5, AKAP9, GLOD4, NOLC1, LEO1, YWHAH, LAMTOR4, MRPL57, MED10, TRA2B, ARL6IP6, ZDHHC12, UBAC1, GNB2, UTP6, PTGR1, ATP5MC3, ATP6AP2, FAM177A1, ATP5MK, SNX2, TDP2, ZBED11, SLC3A2, FKBP1A, UQCR10, CCT5, HMMR, TOMM7, RNF7, CYYR1, NASP, RRP15, NDUFS5, DNAJC7, DBI, ZNF706, VCAN, TOP1, MDH2, NDUFS8, CALM3, PTGES3, TNNT1, TMCO1, TALDO1, ARL1, SRSF3, GPM6B, CFAP20, MRPS31, PMPCB, NDUFB6, SDAD1, RND2, LYRM4, SOCS1, SMARCC1, YTHDF2, NDUFAF8, RWDD1, DCPH1, SNRPE, ROCK1, ATP6V0E1, METTL9, PGK1, HMGB1, ECSIT, RBX1, NMRK2, EIF6, PSMC2, GLRX3, ACTR2, UBE2D2, DDIT4, PFN1, TRIR, TXNDC9, SMIM20, RARS1, MRPL55, MRPL3, MFGE8, KRT18, NUBP2, DNMT3B, NRBP1, PPP1R12A, CCZ1, DEK, APP, RNF167, AKR1B1, GPX4, USB1, WDR74, PSMG1, MCM5, ZSWIM7, PGRMC2, PSMD12, WDR46, COX16, ENOPH1, SUDS3, RUVBL2, OAZ1, MAD2L2, PKIG, EIF5B, PPIE, NDUFS4, UBE2J2, TIMMDC1, PSMA7, NDUFS6, MRPS5, ETFA, CCAR1, MYO10, ZRANB2, HNRNPM, RALY, MTX2, KDELR1, POLR1D, RBM39, TMED4, SLBP, GAL, COX7A2, CPVL, PEBP1, ECHDC1, NDN, EEF2, CWC27, LRRC47, ZYX, MBD4, PFDN6, ECI2, PPP2CA, ALDOA, TMEM70, MRPL44, DDX5, DHRS7, APMAP, NBEAL1, ALDH9A1, RTF1, UCHL1, ELOB, PDLIM1, VRK1, RAC3, MPC2, LCK, ALG8, GNAS, PCID2, FBL, NARS1, MAGEF1, TMEM230, EIF3F, GART, SSB, BCAS2, LSM2, ENSA, TRAPPC1, TXN2, TSN, ATRX, HSPD1, ACP1, LAMTOR1, GSTT1, PAICS, U2SURP, BRIX1, COMMD6, ELP5, YEATS4, ADH5, SEC62, MPHOSPH6, COA1, SF3B4, BCCIP, ELP6, XRCC5, MT1X, WDR43, CCDC47, ITM2C, EGFL7, ARLN, ARPC1A, JTB, GNL3, EIF3A, TECR, FANCL, NIF3L1, CNMD, CLTB, PAPOLA, FAAP20, LDHA, ODC1, SBNO1, RTN3, DNAJB11, SNX6, EMC8, FUBP1, CMTM7, DHX15, RPP30, GADD45GIP1, POP7, TARS1, RCHY1, TPD52, ACAD8, FKBP1B, EDF1, NUSAP1, ATP5F1B, ESF1, HSD17B12, THY1, PA2G4, AURKB, HMGCR, CD9, POLR2I, LUC7L3, UXT, TERF1, AURKAIP1, GPX1, PDIA6, PCNA, TMEM141, SRP14, S100A10, PPM1B, ZNHIT1, ILF2, HNRNPK, MRPL28, GAMT, UBE2T, UBE2E2, PPHLN1, SAMM50, CCNB1, GTF2F2, CTNNBIP1, INSIG1, VKORC1, ESD, USP14, SLC25A6, NPM3, DLD, ARPP19, HINT1, HMGCS1, CAPZA1, CALU, PSAT1, PHLDA1, RACK1, AP1S1, RAD23A, TIMM13, ACOT7, NUTF2, HIGD2A, HPF1, CDC123, PNO1, STMP1, UQCRC2, ATOX1, PLRG1, CCND1, TMX2, HIBCH, UGDH, STUB1, NDUFB10, HACD3, C1QBP, EZR, FNTA, VDAC1, ADSS2, BBLN, NSD1, HSPA14, NUP54, VBP1, COQ5, ATP5F1D, THOC7, PSMG3, CAMTA1, POLR2J, EIF4A1, NOP56, MED4, HMGN1, RARRES2, CMAS, CCT2, SFRP1, POU5F1, ZC3H13, TIMM10, ENY2, POLR2E, COX6A1, SERF2, APRT, TMEM160, PSME3IP1, FDFT1, DNAJA1, PRMT5, S100A13, GTF3A, FEN1, PLS3, GEMIN7, RNASEH2A, TAX1BP3, ARPC2, SDHD, YBX1, SH3BGRL3, NENF, PNN, GFER, GPR160, CENPN, SYNCRIP, CENPV, POLR3G, LAP3, UPF3B, YARS1, H2AZ1, PPID, CYBA, STOML2, RPA3, AIMP2, CAVIN3, ABI2, POLR2L, KLHDC3, ATP5PB, TMEM14B, MAGED2, EZH2, COPS5, LAMP1, RAD50, SNRNP40, PHB1, FASN, LAPTM4A, FUS, PSMC3, SNRNP25, GINS2, PRELID1, PSMD1, RBBP7, PPP1CB, EIF1, THRAP3, CPSF6, EMC6, PPAT, LSR, CAPN1, PTMA, NDFIP1, NDUFAF4, TOR1A, GCA, TFAM, SSR1, HCFC1R1, MCM7, CCT8, LYPLA1, ECHS1, USP10, PSIP1, ANXA7, XRCC6, LDHB, PSMD13, TRAF7, C19orf53, SNRPB, EEF1B2, MORF4L1, PHPT1

Column: 13059_2021_2293_MOESM5_ESM.xlsx-iPSC_FTLhi_ENO1lo-genes
Caption: identify cell type-specific eQTLs in an unbiased manner, we generated scRNA-seq expression profiles of 83,98**5**  Additional file 5: Table S4. Differentially expressed genes in specific iPSC types
Genes (1733): NIP7, LARP1, NSMCE4A, MAPK1IP1L, FAM50A, PAFAH1B1, TIAL1, BAX, SLC2A1, TMA7, APOC1, FUNDC2, ROCK1, BRD3, H2AZ2, RAB4A, ABT1, RHNO1, MCUR1, TPGS2, NFYB, TAX1BP1, METAP1, CNN2, DLGAP5, NTPCR, DDX1, MTA1, HRAS, SET, NUDT3, PSME2, TLCD1, MAPK6, CRIPTO, BTF3, FBXO2, PPP1R11, FIBP, PLAAT3, SIVA1, PSMD12, ADH5, HERPUD1, SMARCC1, NR2F6, MAGEF1, KDELR2, PYM1, MAP2K1, ATP6V0B, ECHS1, CCDC90B, CHCHD5, COX14, BLOC1S2, SNRNP40, PYURF, HSD17B12, FGFR1, ELAVL1, TMEM134, CALM2, CYYR1, ACAT2, ACAT1, NDUFS5, PRDX1, ENSA, SLC25A1, DCPH1, RBM8A, MGST3, NDUFAF4, FKBP1A, NMRK2, PKIG, TRMT10C, TXNDC12, PLEKHB2, SNRPB2, DTYMK, SELENOW, LRPAP1, HSPD1, SELENOM, POLR2I, RAD21, GPX1, GUK1, RFC2, GNG5, NREP, TRUB2, RARRES2, DUSP12, PRPSAP2, EMC7, MDH1, CUEDC2, GNAI2, STIP1, ELP5, IK, PNKD, ZNF24, CAVIN3, WIPI2, SNRPB, PGK1, HAGHL, PSMB6, PLIN2, ATP6V0E1, LIMD2, NDUFS3, POU5F1, UQCC3, PLRG1, NDUFA11, ECHDC1, SHC1, VRK1, AURKB, RTN4, NFE2L3, SERP1, SUCLA2, POLE4, NRBF2, ABCE1, HM13, PSENEN, CZIB, SPCS3, FAM177A1, TMEM160, GMPS, TMEM98, PSMD3, GULP1, ACTG1, CDC6, TMUB1, BPHL, KLHDC3, HINT1, SNX3, SKIC8, TIMMDC1, SF3B1, ATP5F1E, MTF2, DSTN, TMED10, GTF2F2, HNRNPA1, SAE1, SRRM1, UMPS, PABPN1, ARL6IP5, TM2D2, SMIM20, SAFB2, SMARCE1, SWI5, ARPC1A, PPP1CB, COMMD10, MZT1, TUSC2, MRPS33, CCNB2, GPR160, FKBP4, NDUFB9, TIMM17A, EIF3J, GMNN, TALDO1, APH1A, FIS1, DCXR, TRAPPC4, CHORDC1, TTC1, SAR1A, IMP4, NAA20, UCHL1, ATP6V1F, ADSS2, SLC3A2, FTH1, MRPL36, NDUFB1, PPIG, TMPO, POLD2, TNNT1, SMCO4, TK1, KIF1A, HDAC2, MAGOH, COA8, RAN, GTF2E2, ARPC3, RTCA, IWS1, SERF2, VPS28, PSMA1, TMEM147, VCL, ERG28, CHCHD10, THOC2, MRPL12, DMAP1, CAMTA1, RRAS2, ATP6V1D, CALD1, TADA3, MAGOHB, PTS, MRPS35, C1orf122, CCT7, CSTB, MAPKAPK5, EIF1, SEC63, TSN, SCD, S100A10, MRPL47, TUFM, ZFP36L2, DYNC1LI1, CDIPT, SLC25A3, HNRNPH1, HMMR, CCNI, PTN, SNRPD2, PODXL, RAB34, PPP1CA, BZW1, PGRMC1, COMMD5, NDUFA2, CHRAC1, COX5A, TUBB, IMMT, HMGN3, PSMG4, GTPBP4, MDH2, RAB11A, ZDHHC16, UQCRH, SMARCA5, CA14, CKB, VAT1, RAB1A, SBNO1, UGDH, PEPD, CFAP20, NBEAL1, MT2A, UBE2T, CYBA, COX17, TLE5, TBC1D7, EMC6, ATP5ME, SNRNP70, MRTO4, PCCB, GEMIN7, IFRD2, MRPL24, CSNK1E, RSL1D1, UBAC1, U2AF1, RNF2, SAMM50, RALBP1, UTP18, TSPAN3, PHGDH, TMX1, POLR1D, SRP72, ISOC1, PNO1, HIGD2A, AP2S1, DHX9, SHMT2, DDX5, NDUFV1, SSU72, MRPL20, BAD, CCAR1, EEF1A1, DDT, TRMT112, JARID2, COX16, COPS8, CRELD2, SURF1, PXDN, ZSWIM7, MAGED2, ARL5A, HSBP1, RACK1, ELOB, LPCAT3, PSMD11, NOP58, G3BP2, PIN1, GTF3A, LUC7L3, DPPA4, ZFP42, TMEM70, GPM6B, DBI, SKP1, DRAP1, XRCC6, VDAC1, FEN1, EIF5B, MED10, TRAPPC1, FXYD6, RHOC, DKC1, HACD3, EEF1E1, IFITM3, CDC20, CYSTM1, SHISA5, E2F4, COA1, NDUFC1, EIF4E, TFAM, UPF3B, RND2, DPH3, MAD2L1, GRN, SUMO3, PCLAF, MPHOSPH10, BBLN, SSNA1, DNAJB11, CCNG1, HLA-B, PSAT1, TRABD, UBE2R2, NUCKS1, RAB5IF, TAX1BP3, UROS, TAF11, ACAD8, NHERF1, COPS9, IER2, YTHDF2, IDH3B, DBF4, EIF4A1, KPNA2, LMNB2, MICOS13, ZYX, CCDC124, H3-3B, SLX9, SAT1, PPP1R7, H2AX, MANBAL, BAG2, NOP10, NDUFAF8, TIMM23, COPS6, TMEM230, BCCIP, H2AJ, GSTT1, AKR1B1, ISCU, WFDC2, HSPE1, RNF167, EIF3I, CCT5, CHCHD7, VMP1, MPHOSPH8, LDHB, CDC123, UTP4, PPIB, HDGFL3, DLD, VPS29, EMD, ARF5, RNF26, STMN1, RHEB, KXD1, REXO2, LBR, FDFT1, HAUS1, ANAPC15, POLR3H, FDX1, ITGB1BP1, HNRNPU, CLN6, GNB2, LRRC47, JTB, DNTTIP2, ID1, SURF2, RPA2, RNF34, FXYD5, AGPAT2, POLDIP2, SAP18, SNAP23, TRAF4, MCM3, ISCA1, NOLC1, GSPT1, ARL6IP1, LSM10, ZNF511, WDR43, TSG101, GID8, NDUFB7, LARS1, PRPS1, UBE2I, VPS26A, TRIM28, KHSRP, PSRC1, MCM5, SLC7A8, NT5DC2, MRPS30, LY6E, NUP42, MPG, NDN, SERBP1, HEBP2, TMEM177, NME4, SNF8, PNKP, PRDX6, DESI1, PLK1, RTCB, WDR12, TAGLN, U2SURP, MTX2, IGF2BP1, RAB13, PDIA4, TUBB4B, WDR77, HNRNPA3, GRPEL1, FEZ1, TIMM10B, MRPL44, HSP90B1, ALG8, UTP11, PPP2R2B, BUD23, TARDBP, TPST2, TPI1, DDX21, MCM6, FKBP2, NDUFS7, GRAMD1A, HSP90AA1, ETFA, EIF2S1, C1orf35, RPN1, AIRIM, RFC4, KRT18, BCAS2, ASF1A, MLLT11, DHCR7, EEF1D, HSPA4, DUSP23, PABPC1, LAMTOR2, BCLAF1, HCFC1R1, CTNNA1, PEBP1, SCG5, OAT, GFER, NPC2, CHCHD6, TPR, TMEM219, NME3, HEXB, ACP1, OSBPL9, HNRNPH3, CD9, PLA2G12A, NIFK, POLR2G, GLO1, CAPZB, SPATC1L, UBC, UBXN1, SALL2, APMAP, POLR1F, PSMC3, PPA2, RRP1, AATF, MLF2, EIF3L, ZNF146, NUDCD2, PFDN5, NARS1, ASNS, NUDT9, C12orf75, STK25, VPS4A, HIBCH, AIF1L, MRPS16, ACTN1, SCAF11, PWP1, LTV1, DSG2, SUMO1, ZC3H15, RNPS1, EMC3, FH, GLRX3, ATP5MK, HSPA5, PCBD1, HDLBP, AKAP9, PDLIM1, RDH11, PSMB2, HMGCS1, SEC13, NSD1, HMGN1, PDCD2, SCAND1, SSBP1, RBM25, METTL21A, PPCS, TXNDC9, UBE3A, TMSB10, METTL26, HDAC3, RNH1, MTAP, IMPA2, CENPF, UNC119, NIF3L1, RAD23A, CRLS1, SYNGR1, CHMP2B, RBPMS2, CAMLG, SMC2, PNN, SRP14, RTF1, TUBG1, UBE2D3, PRPSAP1, PIF1, ACADVL, CCT8, TBPL1, DDX39A, ORC6, PPP1R12A, MRPL11, ATP2B1, PGRMC2, EIF3B, RPP25, VBP1, AIMP2, H4C3, TARS1, VKORC1, AHSA1, CFL1, TERF1, GCHFR, IGF2BP3, MYBL2, SYNCRIP, MORF4L2, EIF3M, TMEM203, SCG3, SLC25A39, SAFB, TOMM7, NOPCHAP1, TCEA1, HSF1, MRPS23, TSR1, DHX36, AMD1, ANKRD39, GNG4, FABP5, PCNA, RABGGTB, UBE2A, YIF1A, ESF1, CD320, PAFAH1B3, STMN3, MFAP1, USP14, AK2, PDRG1, HMGB3, DMKN, KDM1A, DDOST, SUCLG1, DCTN6, NDUFA10, COMMD6, S100A6, MPDU1, CNN3, VIM, SUDS3, CSNK1A1, EIF4G2, EIF3H, GYPC, PFDN6, MFGE8, STARD3NL, LYPLA1, OAZ1, KRT10, CHCHD2, ZC3H14, CKS2, LSM2, CEBPZ, BTG1, NSFL1C, EGFL7, CMC1, MIIP, PTRHD1, MITD1, PTGES2, NEDD8, FAAP20, GNAS, ATP5F1A, CFAP298, XBP1, SPG21, ODC1, HNRNPF, CLIC4, SDAD1, TUBB2B, HSPB1, BFAR, MACROH2A1, MRPL23, PPP1CC, POLR2L, PSMA7, GOLGA7, CPSF3, MPC2, MCUB, KHDRBS1, RNASEH1, TRAPPC2L, SLC29A1, ANXA7, SNU13, GHITM, UQCRC2, SDCBP, PPDPF, YWHAE, ELOF1, ELP6, PPP2R2A, CLDN6, PTGR1, FBLN1, YARS2, RPN2, MRPL19, MAPKAP1, STMP1, BCL7B, CCZ1, PPP4R2, BST2, GNAI3, PSMC4, UTP6, VCF1, EIF3K, TDP2, EIF4EBP2, PRPF38B, PSMD4, NDUFA12, PFDN2, SERPINH1, IGF2BP2, UROD, CD164, TXLNG, FHL1, TAF6, SFRP1, ATF4, G6PC3, MAL2, WDR74, TJP1, SF3B4, SUGT1, PUM3, TMED4, GAR1, SLC25A5, RNF126, PGLS, RBM3, MGMT, TMEM258, BUB3, KATNBL1, CHLSN, IDI1, USP1, NDUFS6, AKT1S1, FDPS, GNB1, PSMA4, CCND1, PCBP2, EXOSC3, EMC8, NCBP2, POMP, EMC9, PUF60, CSTF3, ARGLU1, HNRNPD, PTGES3, LAPTM4A, PLIN3, DAXX, ENY2, SSB, TCF7L1, CMTM7, PPP2CA, ARLN, SRI, ZDHHC12, TRA2B, PCMT1, COX5B, KPNB1, AKR7A2, CCNB1IP1, PODXL2, TCERG1, GPX4, ARF3, ACTL6A, TPM3, MRPL57, COQ5, UBE2S, PBDC1, ATRX, THAP7, DNAJA1, CCDC47, MRPS5, EIF4EBP1, RBM7, NELFCD, COPS4, MRPL46, TECR, MRPS26, MRPL3, AUP1, MYL9, COX7A2, GFUS, CIAPIN1, EIF2AK4, SNRPA, GDE1, SRM, PPAT, INSIG1, YBX1, TSPAN6, SFRP2, DSCC1, CAP1, PTPRF, DCAF13, TFB1M, CHPF, EXOSC8, SSR4, HNRNPK, HSD17B4, PRKCI, ARL2, NGDN, MRPL16, RSF1, SCP2, JPT1, COMMD2, HDAC1, SON, ARL6IP6, MYO10, FAM174C, SF3B5, SQLE, PCID2, SZRD1, PGP, NDUFAF2, NACA, SRA1, NAE1, MCM4, CENPK, LGMN, NDUFB5, DEGS1, PTTG1, NUDC, NDUFB10, PDZD11, CIRBP, LSM6, GDI2, DGCR6L, EEF1B2, PRR13, RPF2, PLS3, EZH2, CTSV, NASP, NDUFB11, ACTR2, BEX3, CWC27, PDHB, C19orf25, MIDN, PDAP1, BTF3L4, MYL6B, CALM3, CENPH, UBE2D2, SRRM2, VDAC3, DPM2, UQCRQ, STUB1, TACC3, PES1, DNAJC7, BOLA3, FNTA, ZFP36L1, CISD2, FBL, PSMC5, YIPF3, MRPL1, NQO2, TMEM9, PHLDA1, BCAP31, CTNNBIP1, RMI2, MAF1, COPS5, PPT1, MIF, BRIX1, TOMM22, PINX1, CXADR, XRCC5, PRPF31, MRPL41, FBXW5, JADE1, MGST1, RCC1, TMEM223, L1TD1, NAP1L1, TXN2, SOCS1, BLOC1S1, SMC4, BRMS1, ZNF593, LCK, MYL6, GSTP1, TRAF7, MTHFD1L, PDHA1, MCM7, LSM3, ATOX1, FXR1, NT5C3B, PSMD13, PSMD7, RANGRF, UBL5, ZNHIT1, SREK1, FERMT2, CHGA, TARBP2, SOX4, UPP1, YEATS4, SSRP1, VCAN, ARID4B, MRPS9, PRDX3, NAP1L4, PPHLN1, PLEKHJ1, ZNF326, PRMT1, TDRP, NDUFAB1, BAZ1A, SAAL1, EHMT1, COX6C, CENPW, MRPS34, TIMM13, ADIPOR1, SCFD1, MOB4, BZW2, ATP5PB, INTS11, EGLN2, CCNA2, SLC25A4, CNOT7, SELENOH, OXA1L, UQCR10, MSRB1, ACOT13, PPA1, EEF2, CENPN, DNAJC19, UBE2C, ADK, NAA10, COX7A2L, PAWR, CALR, HNRNPR, APP, ZC3H13, TMEM141, TSPAN4, KARS1, PYCARD, PSMD1, EIF1B, ANAPC16, NENF, POLR2C, MRPL14, LCMT1, CACYBP, CYB5R3, KIF20B, GLOD4, NUTF2, ESD, LAPTM4B, CCNC, SPATS2L, GTF2A2, COX20, EXOSC7, MCTS1, POLR2F, MFF, RHOA, TOMM40, ACOT7, COMMD7, NCBP2AS2, TIMM10, NSD3, EPRS1, AKAP12, NUBP2, G3BP1, GGPS1, VPS25, MORF4L1, NDUFB3, CSNK2A1, ARPC1B, ANP32A, ATXN10, SDHB, MPST, CNMD, SEC61B, ABRACL, ZWINT, SLC39A1, MTA3, YIPF6, RAC3, LYRM4, THOC6, SRSF11, CTPS1, CAPZA1, REX1BD, EIF6, EIF3F, EI24, HSPA9, HIF1A, TXNL1, ATP5F1B, DMAC2, NHP2, ZNRD2, CTSC, PSMA5, CUTC, RTL8A, DNAJC8, ACTR3, RUVBL2, TNIP2, TBCA, SF3B6, MRPL43, NAA15, CENPV, ACADM, RCHY1, CCT3, PIGT, HAT1, PSMG1, SUCLG2, C1QBP, BABAM1, SRSF7, DPM1, ITM2B, DNTTIP1, PCGF2, TOM1L1, FASN, AGPAT1, PTMA, GPC4, HMGCR, CUTA, ANXA5, LDHA, PKM, COA3, YWHAH, TNFRSF12A, TSSC4, MAD2L2, FASTKD4, SEC62, CREM, RUSC1, HADHA, RBCK1, RTN3, PYCR2, SPCS2, GABRB3, TBCB, PMPCB, NDUFA1, RTF2, COX7C, ORC4, EZR, RARS1, ISOC2, DDIT4, PSMD2, SRSF4, ATRAID, TOP1, GJA1, PSIP1, PTMS, NUDT1, LRRC42, ID2, FOXH1, SPNS1, AIG1, MCRIP2, ADSL, HNRNPM, DGUOK, ZDHHC4, RRP15, CLTB, AP3S1, CDC42, NDUFS8, MT1X, COX4I1, GADD45GIP1, PIH1D1, FTL, MTCH1, TRAP1, NDUFC2, MRPL34, SIGIRR, FUBP1, TMX2, MAP1LC3B, OCIAD1, CHCHD3, ATP5MC1, SEMA6A, LSM1, ALDH7A1, EID1, MED4, TPM4, STRAP, MRPL27, CDC5L, CASP3, TXNL4A, PHAX, RRP9, ITGAE, UQCRC1, MRPL51, KNOP1, CHEK1, C12orf57, DUSP6, RSRC2, SF3A3, DEF8, PMAIP1, NUCLEOLIN, NOP53, UBE2F, UNC50, TMEM50A, HOOK2, METTL9, H2AZ1, CCT4, TIMCC, CYRIB, LEO1, BCKDK, DRG1, PPIE, CYB5B, SRSF3, RPF1, CNDP2, ECI2, GRSF1, CSE1L, APEX1, HSP90AB1, SNX6, ZNF207, MATR3, DHRS7, MTHFS, NDUFB2, GRTP1, SRSF5, UBA2, MRPL54, GGH, ARF4, UCHL3, GORASP2, KRT19, CXXC5, SEC11C, TSLIG1, TMED2, ARPP19, NUP54, ARPC2, EXOSC9, DNPEP, ALKBH7, FBXO22, SOX2, PSMC2, POLR2J, CCT6A, WDR46, PGAP2, SNRPA1, CALU, PA2G4, FGFBP3, UBE2L6, PAPOLA, BASP1, CBR1, NOSIP, MESD, PSME3IP1, PEX19, UBA52, LTAP1, RNASEH2A, STOML2, PSMG3, CLPP, ZDHHC3, GRWD1, PLPP2, PDIA3, PSMD14, HYAL2, CMAS, LSM7, RAC1, ATAD3A, TIMM8A, ARIH2, CELF1, PSMD6, RBBP7, NR6A1, ADM, PSAP, PRPF40A, DDA1, TNPO1, FAU, NIPSNAP1, LAMTOR4, ING2, MTHFD1, ATP5PF, SSR1, RABAC1, TSFM, CLU, SLC25A26, RPP25L, ZNF581, SLC16A1, MANF, PDLIM2, ATP5F1D, SNW1, CPSF6, TMSB4X, LAMTOR1, HNRNPC, TUBA1B, URM1, SNRPD1, BOD1, PDCD10, RNF7, LITAF, MRPS31, ATP6AP2, MRS2, GART, ANTKMT, PDXK, OCIAD2, ACAA2, GCC2, APLP2, WDR83OS, DDRGK1, TRAPPC6A, SIRAL1, KRAS, EIF3D, EWSR1, UCK1, WDR45B, LYPLA2, FKBP1B, ACTB, GCA, NINJ1, IDH1, ADRM1, MKKS, FKBP8, ECSIT, EPCAM, PRMT5, DEPDC1B, NPM3, CHTOP, TXN, MRPL55, FUS, TMCO1, CANX, MRPS18B, ATG101, AAMP, EIF4E2, ATIC, SC5D, RUVBL1, TSR3, GLRX5, HADHB, PSMA3, DNAJA2, HMGB1, ITM2C, MRPS12, LSM5, VCP, CARHSP1, BCL2L12, TMEM165, SNX17, DDX27, PPIA, ARG2, NDFIP1, FARSA, SCO1, PFDN1, MRPL13, AP1S1, C19orf53, ENOPH1, MSMO1, MRPS6, USP10, MEA1, THY1, SLC75A1, HSPA14, EIF4A3, CRABP1, POP7, USO1, ARL6IP4, CHMP5, FXN, MRPL10, CCNB1, HNRNPA2B1, HPF1, CAPN1, GNL3, EIF4B, GTF3C6, RABL6, PHIP, SH3BGRL3, AP3D1, NSL1, THRAP3, HLA-A, LAMP1, KTN1, MSH6, LAP3, TMED3, MYH10, FUCA2, TMEM14B, PAXX, WDR33, TMEM167A, UBE2E2, BID, ALDH9A1, SLC25A6, PARK7, ZFR, VTI1B, PDIA6, PHF5A, CDC34, ZFAND5, PAICS, COX8A, ANXA2, ATP1B3, HARS1, ZRANB2, ARF6, TMEM208, GAMT, BLVRA, APRT, RBPMS, TMEM14C, SDHC, SNRPG, UBE2E3, MSH2, RBM42, COTL1, TRIR, RBX1, PSMC6, ARF1, RRM2, CLSPN, CCT2, HMOX2, RNF130, HMGA1, BAG1, MEST, HSPA8, INTS13, ZNF706, RBBP4, NDUFV2, KIF22, BRK1, TIMM8B, TPT1, FUOM, STX10, SMC3, DDX24, COA4, NT5DC1, PRDX5, LAGE3, NUSAP1, XRN2, COXFA4, CERS2, COPS3, CLIC1, NONO, MRPL28, HDDC2, GPN3, ABI2, HIKESHI, YWHAB, CTSD, UGP2, DNAAF2, DBN1, MLST8, TAF9, ANP32E, NPM1, PARP1, IFT22, SNX2, CDK4, RWDD1, PSMB3, PMPCA, RNASEH2C, TMED9, SMS, CIAO2A, PFN1, SUB1, PPIL1, LGALS1, AIMP1, CAPRIN1, TPD52, FANCL, MYL12A, ALPL, GAL, RAB8A, ATP5MG, MDK, THAP11, TMBIM6, EIF3A, RRM1, HTATSF1, CPVL, DPY30, CAPZA2, OST4, SRSF9, MAEA, POR, MRPS15, POLR3G, ATP6V1G1, NOP56, RAD50, MIB2, SMAP1, TCP1, YARS1, BUD31, NRBP1, NTAN1, COPRS, RPP30, USP48, COX7B, PAK1IP1, RALY, PHB1, DHX15, SMDT1, TAF1D, NOL11, FBXO5, YBX3, BEX1, TRIAP1, ADISSP, TUBA1C, LSM4, ATP6V1E1, ANAPC11, CPNE1, MRPS28, CCDC85B, ERAL1, NOC2L, C1orf21, UBB, COX6A1, KDELR1, MMADHC, ATP5MC2, RCN2, EDF1, NICOL1, GNL2, EIF4A2, ZBED11, MZT2B, GRHPR, ARPC5, SAC3D1, PRKAR1A, TFG, TMEM59, POLR2E, SUPT16H, DARS1, ILF2, DAP3, TEAD2, FKBP3, KRT8, FHL2, RANBP1, SF3B2, ARL1, USB1, IMPDH2, SFPQ, PRELID1, VPS72, GPX3, PRDX2, MARCKS, SNRNP25, AURKAIP1, HMGB2, AHCY, SUMO2, SYPL1, DNMT3B, PHPT1, SMC6, PDLIM7, TUBA1A, LMAN1, PPID, GAPDH, PEF1, METAP2, ACSL3, RCN1, SUPT4H1, OAZ2, GGCT, LUC7L, PDCL3, ZSCAN10, STARD7, COX6B1, SS18L2, GIPC1, MPHOSPH6, CYB5A, CNPY2, NAA50, HES6, MZT2A, ENO1, PERP, DHCR24, NXT1
